Paper: PMC7307229
Source: Rummagene, which extracts columns of genes from supplementary tables. Genes are given as human symbols even where the study used another organism, and not in the table's order.

Column: OS-12-938.nxml--Gene
Caption: of chondrogenic‐related genes superoxide dismutase 9 (SRY‐Box 9), aggrecan (AGG) and collagen type II (COL2A**1**)  The primer sequencesGAPDHCOL2A1AGGSOX9COL10A1RUNX2
Genes (5): COL10A1 COL2A1 GAPDH RUNX2 SOX9
